Gene lists read by software from the paper's tables and supplementary files (Rummagene). Names were converted to human gene symbols, whatever the organism studied; row order is not kept.

Genes (400): SSB, BACH2, ZNF704, IRX2, LARP6, BOLL, G3BP1, THRA, RNPC3, YBX1, TEAD2, GRHL1, MYBL2, ZBTB49, RBM15B, KHDRBS1, MSI1, ZNF140, SOX2, LARP7, ZBTB18, MEIS2, ZNF12, MEX3B, HOXD11, POU4F3, LSM11, PBX1, ZNF23, ZFR, ZNF174, FIGLA, NR6A1, TCFL5, KLF12, E2F2, MCM3AP, ATF6, BCL6B, ERG, PRDM4, RBM42, DAZ1, TEAD1, TFEC, HSF1, HAND2, ALX1, LHX2, POU3F1, ZNF296, SOX8, DMRTC2, ETV6, ELF4, ZIC4, ELK1, KHDRBS2, MEOX2, THUMPD1, TLX3, ZBED1, HOMEZ, RBM12, BCL6, IRF3, HNRNPK, MEF2A, PTBP2, SRSF11, FOXC1, NR4A2, ZNF524, ZBTB34, XPA, LMX1A, MBNL2, ZNF410, SNAI1, SAFB2, ZBTB22, BCL11B, NKX6-3, FOXR2, GATA2, MSI2, FOXC2, ELK3, PAX3, HOXC4, KLF13, ELF5, NR2F1, OVOL1, MYF6, SIX1, ZNF449, SOX10, ZBTB14, FOXD3, THRB, DAZAP1, POU1F1, LBX2, ZBTB7A, MAFA, YY1, ZC3H12B, ETV7, FXR1, ZNF281, HIC1, GLIS2, PROX1, ESR1, KLF17, NKX3-1, FLI1, YY2, GMEB2, HNRNPA3, CLOCK, HOXA6, NFATC1, ELF3, RFX7, EGR1, NR5A2, FERD3L, ZNF821, BARX1, POU4F1, FOXA1, RBMY1E, RFX3, HOXB5, ZSCAN5A, HOXA13, ZNF345, EVX2, E2F1, RBMS1, RUNX3, DUXA, DMRT1, GCM1, ZBTB37, ZFP1, MEF2B, RBM6, SF3B4, ZNF740, ZNF232, FOXK1, ZIC1, ZBTB43, SCRT1, SOX9, ELAVL4, BBX, ZBTB20, RFX5, SOX21, SPEN, RBMX2, MLX, SOX14, VENTX, CREB3L1, HSF5, EOMES, FOXG1, SYNCRIP, ZSCAN9, ONECUT1, ZNF385D, BARX2, HSFY2, SNRNP70, GATA4, ZNF771, RBM10, ZSCAN16, IRX5, LEF1, ZNF660, RUNX2, RBMS2, HMX1, GFI1B, YBX3, ESRP2, ONECUT2, GATA1, ZC3H12A, DAZ3, PAX4, ZC3H10, TBX1, NEUROD2, ZBTB12, MEIS1, SART3, FOXE1, SATB2, GMEB1, MEX3D, ATOH1, QKI, GLIS1, NFIX, ELAVL3, NFATC3, HMBOX1, PABPC5, NRF1, TGIF2, ETV3, MKRN1, ZBTB2, HES5, ISL1, HNRNPL, YBX2, FOXN2, ZKSCAN3, GLI2, HOXD8, GATA3, MYBL1, ZNF177, RBMY1F, ATF6B, PDX1, IRX3, TFCP2, HESX1, ASCL2, PRDM1, AR, HES2, SREBF1, E2F8, SP2, RBPMS2, IGF2BP1, TGIF1, ZNF384, ZFP41, HOXB1, RBM18, ZNF501, NRL, TP63, HNRNPA1, NR2C2, MTF1, BATF, CARHSP1, ZSCAN31, MSC, POU2F2, DAZ4, ZCRB1, ZC3H8, PITX1, EN1, THAP10, MEX3C, ZNF76, ZNF784, NKX2-8, CENPB, CSTF2, RC3H2, NEUROD1, SOX12, PUM2, POU3F2, TOE1, ESRRA, GATA5, ZNF580, ZNF713, RHOXF1, PITX2, NKX2-5, ZNF787, DBP, ZNF396, RBMS3, ZBTB33, SPDEF, RBM14, ZC3H13, POU2F1, BARHL2, FOXP1, SOX4, NOVA2, SP1, SNRPB2, IRF7, HOXA9, PAX8, ETV4, FOXJ2, ZNF486, PTBP1, DPF1, OTX1, POU6F1, SPIB, POU5F1, MSX1, JUN, ZNF276, CEBPD, NR2E1, SRF, NR2E3, EMX1, ZC3H12C, FOXP3, RBPMS, RFX1, PCBP1, FOSL1, PUM1, ZNF282, ZNF343, DLX3, HNF4A, SMAD3, IRF4, SIX2, EBF1, TBX15, TFAP2A, CREB1, HNRNPLL, DDX53, TBX20, ZSCAN23, RARA, TBX19, NR1I2, LINGO4, NHLH1, IRF2, TBX2, CUX2, FOXO1, E2F7, NKX2-3, LHX6, IRF5, HNRNPA0, CPSF4, HNF1A, SOX18, NR4A1, ZNF32, RBFOX1, BARHL1, MAX, FOXB1, MGA, FOXI1, RBFOX3, HOXC10, NFKB1, ZSCAN1, ELAVL1, CTCF, U2AF2, ZNF454, KLF10, HOXD1, CUX1, NR1I3, ZNF263, LIN28B, NFIA, ZBTB32, MARF1, ZNF250, KHDRBS3, KRR1, FOXD2, POU2F3, MAFG, CREB5, HSFY1, ZBTB26, NFAT5, ZNF274, OSR1, ZNF444, ETS1
Column: 41588_2021_1009_MOESM4_ESM.xlsx-Supplementary_Table_4-Unnamed_4
Caption: genomic fragments (ii) or completely random synthetic DNA oligonucleotides (iii) is cloned within the **3**  Supplementary Tables 1–12

Genes (333): ZSCAN5A, XPA, ZNF704, LBX2, FOXJ2, HOXB2, E2F3, MEIS2, MSC, RFX7, FOXD2, CREB3L1, ZSCAN31, ZNF76, FERD3L, POU3F2, NKX2-3, KLF17, FOXK1, SPIB, SP2, SREBF1, SOX12, IRX3, ZBTB18, SOX14, ZNF12, BMAL1, FOXA1, THRB, FOXE1, SRF, ASCL2, VENTX, MLX, RFX3, CEBPG, PAX8, SIX2, IRF2, HSF5, ELK1, HOMEZ, POU4F1, ELF3, HSFY2, ZNF140, LIN28B, NR5A2, HMX1, ZBTB22, ELF4, BATF, GLI2, NR1I2, RARA, SOX21, ZNF449, NRL, MYBL2, ZNF580, BCL6, ZBTB43, ZNF771, ZNF296, MGA, ETV4, RFX1, BACH2, ZNF174, HOXD11, IRF5, IRF7, IRX5, HOXD1, ONECUT1, POU2F2, ATF6B, HOXA13, DMRTC2, EBF1, TFAP2C, ZBTB34, FOXR2, NRF1, PBX1, MAX, ZNF501, GATA5, FOXG1, ISL1, EMX1, ZNF263, ZNF660, CENPB, SOX6, NFKB1, PRDM4, MYBL1, FOXO1, ZNF177, CEBPD, NFAT5, SOX18, ZIC1, NHLH1, BCL6B, NFIX, NR6A1, MEF2A, HESX1, POU4F3, ZNF821, CREB5, HOXA3, HOXC10, ZBED1, TBX1, NKX2-8, ELF5, ONECUT2, NR4A1, GMEB1, IRF3, ZFP1, ZBTB2, NFATC3, FOXI1, ZBTB20, ZBTB49, POU2F3, HNF4A, YY2, RFX5, TCFL5, ZBTB12, ATF4, BARHL1, EVX2, NR2C2, FOXP3, SCRT1, FOXP1, ETV6, GLIS1, ETV2, CUX1, HAND2, PROX1, SOX8, TEAD4, GMEB2, SNAI1, FOXJ3, BARX2, TP63, OTX1, HOXB13, TFAP4, TLX3, LINGO4, RUNX3, MYF6, PITX2, ESR1, NKX6-3, HOXC4, MSX1, HOXB1, HSF1, CUX2, ZBTB14, POU6F1, TFCP2, ZNF787, FLI1, GATA4, LEF1, TEAD2, ATOH1, ETV3, OVOL1, ZNF410, SOX4, CPSF4, HES5, BBX, TFEC, KLF10, MEF2B, NR1I3, NR2E3, MAFA, PAX3, ZBTB7A, ALX1, GATA3, CTCF, ZNF345, HOXB5, FOXC2, IRF4, LHX6, SOX10, NEUROD1, ELK3, ZNF444, FOXN2, GLIS2, ZNF282, DLX3, RUNX2, KLF12, MEOX2, MTF1, NR4A2, ZNF784, ZNF250, ZBTB37, GATA2, ZBTB32, NFIA, ZIC4, SOX2, E2F1, NR2F1, PITX1, FOXB1, NKX3-1, ZNF281, GFI1B, RHOXF1, AR, THRA, ETV5, BARX1, THAP10, DBP, MAFG, HIC1, IRX2, POU1F1, JUN, ZNF276, NKX2-5, LHX2, ZBTB26, DUXA, FOXC1, ZNF713, ZNF486, FOXD3, TGIF1, SPDEF, BCL11B, FOSL1, ZNF23, TBX15, PBX4, ZKSCAN3, HMBOX1, TGIF2, POU5F1, ZNF384, ATF6, SIX1, ZSCAN9, YBX1, TBX20, SMAD3, HOXA9, ZSCAN16, GATA1, POU3F1, HES2, HOXD12, SOX9, EGR1, CREB1, EOMES, E2F7, ETS1, GRHL1, NFATC1, E2F2, MBNL2, DPF1, ZSCAN1, ALX4, ZNF343, ZNF396, TBX2, MEIS1, ZFP41, HOXD8, ZSCAN23, ZNF385D, GCM1, PAX4, ZNF524, ZBTB33, DMRT1, TBX19, HSFY1, BARHL2, ERF, SP1, PDX1, FIGLA, ZNF740, TFAP2A, ZNF32, GCM2, YY1, CLOCK, POU2F1, ESRRA, ERG, ZNF454, ZNF232, HOXA6, PRDM1, E2F8, LMX1A, TEAD1, KLF13, EN1, ZNF274, NR2E1, ETV7, NEUROD2, HNF1A, OSR1
Column: 41588_2021_1009_MOESM4_ESM.xlsx-Supplementary_Table_10-Supplementary_Table_10_PWMs_used_as_features_in_the_simple_logistic_regression_model
Caption: genomic fragments (ii) or completely random synthetic DNA oligonucleotides (iii) is cloned within the **3**  Supplementary Tables 1–12

Genes (47): HOXA2, SPDEF, RFX5, BHLHA15, E2F8, HOXB13, EVX1, TCF3, TBX21, HOXA3, HES7, MAX, PAX5, ELK1, CLOCK, FOXI1, ELK3, GATA3, NHLH1, CREB3L1, GSC2, DLX2, ETV1, FIGLA, ERG, SRF, PITX1, CEBPD, TBX3, HOXA13, ONECUT2, ESRRB, ETV7, PAX1, CEBPB, ELF1, EOMES, DLX3, SOX15, HOXA10, SREBF2, ALX4, FOXO6, SOX6, SOX2, TEF, DRGX
Column: 41588_2021_1009_MOESM4_ESM.xlsx-Supplementary_Table_10-Unnamed_1; 41588_2021_1009_MOESM4_ESM.xlsx-Supplementary_Table_12-Unnamed_1
Caption: genomic fragments (ii) or completely random synthetic DNA oligonucleotides (iii) is cloned within the **3**  Supplementary Tables 1–12

Genes (334): TBX19, POU4F3, ZNF12, MYBL1, ZSCAN16, IRF2, OSR1, NFIA, HOXB2, FOXC2, NFATC3, TGIF1, OVOL1, NRL, FOXD3, DMRTC2, FOSL1, THRA, SIX2, LIN28B, RUNX3, SOX2, SP2, HOXD8, ZBTB7A, PBX4, ELF5, MSC, NEUROD2, PAX4, MTF1, PROX1, LINGO4, ZBTB32, ZNF660, FOXJ3, ZNF713, ZNF449, E2F2, HOXA9, POU6F1, ONECUT2, ZNF296, ZIC1, FOXD2, ZSCAN5A, CREB1, HSF5, ZNF501, ZNF177, CREB3L1, ZNF784, HOXD1, NR2E3, TBX2, FOXK1, SOX18, MYBL2, NEUROD1, GATA5, FIGLA, NR1I2, ESRRA, MEIS2, ZBTB49, TLX3, ZNF76, RFX3, IRX3, FOXR2, HNF1A, FOXE1, LBX2, MEF2B, GATA2, ZBTB20, MAFA, IRX2, ZNF32, ZNF787, ZNF454, NR2F1, MYF6, SOX10, ZBTB12, ELF4, XPA, MBNL2, FOXI1, HAND2, MEIS1, ZNF821, RFX5, TFAP2C, TBX15, PITX2, PDX1, ZSCAN9, CLOCK, FLI1, NR2E1, SNAI1, NR4A2, CEBPG, GLIS2, ZSCAN31, ZNF23, BARX2, HOXD12, HOXC10, RHOXF1, NR2C2, ZNF282, MAFG, SMAD3, VENTX, KLF12, AR, E2F8, SOX6, RARA, GMEB1, ZNF232, ELK1, NHLH1, MEF2A, SPDEF, NR4A1, ETV4, HIC1, POU2F3, ETV5, E2F3, NR6A1, ZNF410, ZNF174, GLI2, TGIF2, ZNF250, CUX2, ZNF384, ELK3, E2F1, ZBTB2, THAP10, NFKB1, BARX1, TFEC, ZNF486, LEF1, FOXP1, LHX2, ZNF580, DLX3, TCFL5, IRF5, ZNF396, FOXP3, POU5F1, BBX, SP1, ZBTB14, LHX6, MAX, ZNF524, ZNF704, IRF3, HMX1, ETS1, SOX14, SIX1, POU2F1, JUN, ATF6, CREB5, POU4F1, ALX1, YY2, HMBOX1, ZBTB37, ZNF385D, HOXB5, EGR1, FERD3L, BARHL1, CUX1, RFX1, ZNF274, BCL11B, IRF7, PITX1, BMAL1, PRDM1, GMEB2, PBX1, POU3F2, NFATC1, ZFP41, TFCP2, EVX2, TFAP4, SRF, TEAD1, GATA4, ATF4, ETV7, ZNF281, SCRT1, TEAD2, TBX1, RFX7, ALX4, GLIS1, ONECUT1, NR5A2, TP63, ETV2, BCL6, ZSCAN1, ZBTB22, FOXA1, RUNX2, YBX1, BACH2, HSF1, BATF, GATA3, ERF, KLF10, POU1F1, GATA1, ZNF343, NKX2-8, EBF1, HOXB1, NR1I3, MLX, ZBED1, ZNF771, HOXB13, DPF1, E2F7, POU2F2, NFAT5, HOXA6, GRHL1, SOX4, SOX12, FOXC1, CPSF4, EOMES, NFIX, CTCF, SOX8, PAX8, PAX3, DUXA, HOMEZ, CENPB, SOX21, DMRT1, HES5, POU3F1, IRX5, ZNF444, FOXO1, TEAD4, NKX2-3, BCL6B, DBP, HESX1, ELF3, BARHL2, ZNF140, ZSCAN23, MEOX2, FOXJ2, FOXG1, GCM2, NKX6-3, KLF13, PRDM4, ISL1, ZBTB26, ZNF263, ESR1, IRF4, GCM1, NRF1, THRB, ATOH1, ZFP1, OTX1, FOXB1, HOXA3, GFI1B, YY1, HES2, HOXA13, FOXN2, ZNF740, LMX1A, HSFY1, SOX9, HOXD11, MGA, CEBPD, ZKSCAN3, ZBTB33, SPIB, NKX3-1, ERG, KLF17, ETV6, TFAP2A, ZNF276, ATF6B, EMX1, EN1, ZBTB18, NKX2-5, SREBF1, ZNF345, HSFY2, MSX1, BABAM2, HNF4A, TBX20, HOXC4, ZIC4, ZBTB34, ASCL2, ZBTB43, ETV3
Column: 41588_2021_1009_MOESM4_ESM.xlsx-Supplementary_Table_12-Supplementary_Table_12_PWMs_used_as_features_in_the_position-specific_logistic_regression_model
Caption: genomic fragments (ii) or completely random synthetic DNA oligonucleotides (iii) is cloned within the **3**  Supplementary Tables 1–12

Paper: PMC8920891
